Paper: PMC12721125 (part 2 of 164)
Source: Rummagene, which extracts columns of genes from supplementary tables. Genes are given as human symbols even where the study used another organism, and not in the table's order.

Column: peerj-13-20467-s006.xlsx-c5_go_v2023_2_Hs_symbols-Unnamed_42
Genes (2493): FOXK1, GATA2, CACNG4, ALDH1B1, BRAT1, OMG, NFYC, FASN, GRK2, LIMS1, BBS10, STAT1, STX4, ATP6V1E2, BCL2, ARL5B, DNMT3B, NOD2, CHMP5, TP73, HBA2, GMPS, UBAC1, CERT1, KL, DMPK, NKX6-2, DNAJC15, EXOSC2, TGFBR2, TP53BP1, CCDC88B, CDC50A, MMP11, CCRL2, RAB8A, SIX2, PICALM, MEF2A, CSF3, CLDN34, B3GNT5, GBP1, PIK3R3, VAMP2, TEX14, MAVS, EXOC1, ADORA2B, SPAG8, DRD2, INAVA, HSPBP1, CYP2F1, ERCC6, RGS2, IFNB1, CD3G, ACP2, AKR1C1, PRTFDC1, GLI3, LRRK2, FGFR2, NOP58, SLC45A3, ZNF326, ASCL2, GBP6, LAMTOR5, SOX11, CD27, CACNG8, HLA-F, RBM38, CHMP4C, MAD2L1BP, CD226, IFNA17, KHDRBS2, FER, PDE6H, LILRA3, SIRT2, ANAPC15, CAMK2N1, SLC25A26, CELSR3, GHRL, RPL11, SYT4, PSMD6, SCN5A, REC8, EGF, CLDN15, TH, KDM4D, CENPM, IL10, EXTL3, ASPA, SNX6, RAB5A, KMT2E, DUSP6, CYP2J2, RACK1, DAZ2, LAP3, CYP8B1, AIM2, ARID3C, COL2A1, NR2F2, PRXL2C, TYW3, NCKAP1L, SIRT6, ARHGEF2, PIK3R1, FIS1, BGN, CDC20, CAV2, DPF2, AIRE, KMT2D, CSNK1E, PRKCZ, KLC1, HOXC13, RBM14, BAIAP2, SND1, WWC2, DGAT1, CXCL8, DCP1A, LRP4, BCL10, PLRG1, GNAQ, TIMM22, AKR1C4, BLVRA, STIM2, MOCS1, NKX2-5, WASF1, EPHB2, CARD9, CCL21, TRAF3IP2, CHMP3, FBXO45, WNT5A, SCFD1, SCAF4, CFLAR, HSPA5, SLC6A9, BCL2L1, MTSS2, DAZ4, MNDA, AFAP1L2, HTR1B, FBXO22, DISC1, ENTPD7, PTPN11, NDUFB6, PDE2A, CRADD, PTGES, EGLN2, WNT4, AGK, FLT4, ARPP19, RERG, PPP1R35, ADRA1D, CYBB, HDAC1, CYCS, OSTN, CD34, S100A12, PRPF4, DSC2, CLDN1, RARRES2, IFNK, SGF29, OASL, STXBP4, ATP6V0A1, SMUG1, ACSL3, XKR9, F7, PRKACA, KANK2, GRM7, GFI1, MYC, DMAC2L, MRE11, TNIP2, HILPDA, KLRC4, FIBP, TTBK1, SCNN1B, MAN1C1, CENPT, SNAP29, IRX3, ATP2B4, SYCP3, NFATC1, LAPTM5, CD22, EIF4G1, FMR1, SLIT1, CSNK1G1, ATP7A, KCNE5, DDX41, RGR, SRF, IL17RA, GNAI1, CLEC3B, CHMP4A, ACSM2A, BAX, LIN9, SLC35B2, FOXJ2, DNMBP, XRCC3, SERPINE2, GLRB, CCNO, FBXW7, NEK4, KCNRG, CHRNA9, GATM, IL12B, ART1, TRAPPC6B, RET, KDM1A, ADNP, SSR3, PRKD1, FMO5, CNOT9, C6orf52, CEP295, CIB2, NCK1, IPO11, NLK, AR, CHD3, CYP4A11, HECW2, GIT1, ERBB2, DSCAML1, TNN, EML3, CPEB4, LDAH, CCNB1, ORMDL3, ADRB3, PTGS2, P2RY6, TNNT2, CORO1A, PNKP, ACSM1, VEGFC, PSMA4, VIL1, ARL6IP5, HYOU1, PTPN22, MYADM, FCN2, BCAP31, MTMR3, TRIM21, VARS2, INTS5, PIK3C3, CASP2, AHCYL1, UPF2, GHSR, MYCBPAP, P2RY1, PPP1R14A, AP4B1, ASCC2, MT-CO2, GIMAP2, CAPZB, DPEP1, FOXE1, GPR108, ALOX15, HSD17B8, MLIP, HSD17B10, UBE2Q1, SYT9, COL18A1, GJA1, CDK6, TXN, PLA2G4A, KEAP1, ESRP1, CNTNAP1, BMP7, SREBF1, NOD1, DCP1B, SERPINF1, VSIR, BIN2, PROX1, HLA-C, DEFA1, MAP2K1, EIF2B3, RACGAP1, ALOXE3, ATM, IP6K2, CLCN7, CBR1, CFAP298, IFNA13, LIF, DERL3, H4C11, GCK, SGK1, CTSG, GPX7, ALOX12B, LARP1, NAA40, FLOT2, ARID1B, UPB1, NPPC, BTRC, MAPK11, G6PD, LGALS3, NHP2, CSNK1G3, ETAA1, RESF1, ALDH9A1, HSPH1, ALDOC, GDI1, SPIRE1, MCF2L, CAPG, ITGAM, GLB1, B3GALT1, MBIP, CACNA1S, GAS2L2, STAC, CDHR3, FGF9, MAP3K7, ALG6, ACAD8, PKD2, GTF3C5, TWIST1, RPL19, CLN3, RETREG1, SHANK3, BECN1, PRAME, KLRF2, SPAG4, PUM2, FURIN, SLC26A3, SERPINH1, FOSL2, SSTR2, SLC25A33, KCNQ1, SPATA19, FUT6, ACAT1, CDC42EP5, TAS2R45, TYK2, PLA2G1B, BRSK1, DAZL, TPR, TNF, CABP4, CCND1, MPC2, SPG7, RAMP1, SPIRE2, HIPK2, FKBP1A, MTNR1B, MAP1B, CCDC88A, GPR183, ATP6V1A, TRRAP, SETD2, CACNG3, BNIP3, S100B, LRRK1, SCN9A, CENPC, COLQ, RORA, ASH1L, TXNRD3, MKKS, CYP2A7, KAT2A, GLS2, NXNL2, CXCL12, OPN1MW2, ATG9B, KCND2, RPS3, SNAPIN, LYN, KATNB1, CFAP52, SLC1A3, SMARCD1, DAPK3, ITGA5, RAG1, C3, NAALADL1, APBB2, DEFA1B, EPB41L3, GJB2, MTREX, HNRNPD, AKIRIN2, ATR, ILK, SMARCE1, KCNA1, CGA, ACOT2, LILRB1, CD58, AKAP1, HS3ST2, NKX3-1, BBS5, SHISA6, CYP2C19, IGFBP7, B3GAT3, CXCR4, CSF2, LRP2, PPM1A, MTSS1, CEACAM1, ATG10, FAT3, ADA2, PAK1, MED4, DRGX, UGT1A9, HSPD1, ANKRD27, AK9, RER1, KDM4A, PHIP, ATP13A2, PARP15, MBP, CRTAM, RELN, PPP1R1B, FAT1, CDK14, AP1M1, FBXW4, DPEP2, ATP6V1D, ADIPOR1, AZIN2, TSPAN6, CCDC40, METTL14, RAD51, ACSL6, NME1, COX7A2L, WIPI2, BOK, APBA2, CA2, PTPRS, SLC38A6, PLAG1, NOTCH1, COQ10B, KANSL2, PINX1, CACTIN, CDK5, GAP43, PDE7A, HMGB2, CLASRP, GPI, APOE, FUT8, JAK1, HOXD10, CTSL, DBH, ENG, P2RY12, ELOB, SLC30A10, UBXN2B, FKBP8, SYNJ2, KCNF1, PKD1, CECR2, SLC35A1, LTB4R2, JUNB, INPP5K, IGF2R, HLA-DRB3, HIKESHI, CBLN2, IL1B, DES, ZBTB46, IGF1, CLNK, CYLD, MAP2, SLITRK6, CAVIN1, TGFBR3, MYH7, ATP1A2, MAP2K2, DNAJB1, STAU2, ZNF804A, ENDOU, SHB, AXIN1, MET, TGM2, EHD3, CSTF2T, BCR, ANXA1, NDUFV1, GPER1, CARMIL2, HEXA, ERN1, IL15, FKBP6, EPHB3, UFM1, CYP26C1, CR2, SLC35F6, SNAP91, LGMN, CD1D, APPL2, GPC3, PIP4P2, COL4A3, LARGE1, AKR1E2, CD200, PALLD, ARHGEF15, ATG5, CKAP2, DHRS7B, EPHA7, SPAST, VGLL4, CHEK2, DDR1, ATG101, BMP5, FICD, PLN, CD70, TAF11, ADRA2A, CCL23, HLA-G, HAUS5, HLA-DRA, SCLT1, CSF1R, NDUFB9, PIGP, HRH3, HSPA1B, MTM1, BEX1, AREL1, AP1S1, GRID2, HHEX, DGKE, SLC27A1, ANXA3, WT1, ZC3H12A, PAN3, FAM107A, ANK3, IFNA21, CASP8, DCAF13, FGB, CTTNBP2NL, STAT4, FOXO6, KLKB1, RYR2, NHERF1, FKBP1C, CDH2, GRID2IP, ANXA11, TIAM1, SCN11A, AGBL4, RP1L1, CRB1, PCYT1B, SNAI1, SYCE1L, EIF6, SSRP1, DNAAF19, TAF7L, GNPAT, IL7, APAF1, CAPZA2, DIPK2A, SLC38A9, SEMA3G, EXOSC10, LRRTM1, FBXW5, HTR2B, EXOSC4, NRG3, IL23R, POLE, ITGB1, HS2ST1, ATG13, CLOCK, BEND6, CD300LG, PTPRJ, C1QTNF1, PCYT1A, GOLPH3, ASPM, PCARE, RBM7, MESP1, BID, INSR, FBXO4, CHL1, GRID1, TRUB1, SPI1, MRPL52, ANKS6, BRK1, KIF3B, MCPH1, IER3, KCNJ2, CCL19, PTPRC, NR1H3, HLA-DRB1, PLA2G3, PCSK9, OTULINL, MED11, NCOA3, CERS2, ST3GAL6, PCBP4, TADA2B, DDHD2, SRSF10, TGFBR1, KCNA5, MT-ND3, PSMF1, DSCAM, AIP, CFAP65, PRR5L, TEX101, HAUS8, SFRP1, CPT1C, C10orf90, PRKAR1A, BDNF, PTN, COX6A2, NUDT2, CCR5, AURKA, FABP2, GLG1, IFNA2, CACNG5, MGLL, MAPK8, BTG2, TYRO3, ELP2, CEP85, PTH, FGFR4, KCNJ4, ARHGDIB, HNRNPA1, CHMP4B, NDUFA5, OSCAR, ERI1, BNC1, HDAC3, SELENOM, NDUFAB1, STRN3, COBL, PROM2, PIP4K2B, B4GALT1, MAP3K1, CABP2, AMELY, ALB, LTK, B2M, IFNAR1, IL12RB1, CD19, ACOT6, BCL2L10, HYAL3, ATP5F1E, CDH5, ADSS2, FGF18, IL33, RING1, CD46, SLC25A5, SSTR4, FOXA1, H2AL3, NEU1, APCS, CCM2, CCL13, ATF7, BUD31, PTGES2, MACF1, EP300, LBX1, TRA2A, KIF14, ADGRV1, CALR, TUSC2, SIDT2, KIF1B, MERTK, NOCT, NUDT10, CRK, C3AR1, CDK9, NDUFS4, KLF2, WASHC2C, CFAP45, NFAM1, NXT1, PID1, CBS, KLHL6, SLC25A12, CDKN2A, ART5, SLC67A1, DMD, CDKN2C, DLG3, MMP12, VTI1B, AMOT, SLC6A20, MZB1, CTDNEP1, PIP4K2C, SHLD2, DCST2, PTGES3, CAD, RAET1G, ITGB6, ABCG8, CCL2, NFASC, H4C15, HLA-DPB1, NUDT12, EDN1, PCGF1, MYO3B, NEDD9, DNM1L, GABRA5, DDX4, CBLN1, CLASP2, ARX, HPCA, AMH, CYP2E1, FLII, PLCE1, UNC45B, CFAP157, CREB3L4, CCT7, CCDC39, CAMK2B, SEC61G, BST2, GHRH, RARG, MCOLN2, PTP4A3, ALPK2, KRT40, ASPG, CBLB, TMED2, ARNT2, FBXL2, SVEP1, HGF, GRIA2, AKTIP, PARK7, TNXB, AP3D1, CSGALNACT1, CAMK2A, CAT, PGAM1, CST2, HAND2, CHPF2, ROCK1, PVR, ACBD5, COX7B, ECHDC3, CRYZ, EDA2R, ALKAL2, GRIA1, ACSL5, CDC42EP4, COPS5, ANO5, ROBO4, MYOM2, CLDN6, VIM, ZRANB3, KRT15, METRNL, SP100, MDK, LCA5, DUSP3, CDK5R2, FHDC1, PSMC6, MAPK1, BTK, DRD1, SMO, FYTTD1, SLITRK1, ATP1B2, SCARB1, DECR1, EEF1AKMT4-ECE2, CRHR2, MAP3K12, COL11A2, ATP5F1D, SLC22A4, OLFM1, MTA3, SLC25A39, APRT, ERI2, CHST11, TAF7, GALNT5, KCNMB4, ATP6V0C, SPN, CEBPA, KLRC2, HSD17B12, AP3M2, TERF2IP, PABPC1, CUL4B, CRY2, POU4F2, CLIP3, ACSS2, ARHGAP44, CHMP2A, SDCBP, NLRC4, ATMIN, IGFBP4, FEN1, KRT3, FEZF1, XCL1, CCL4, MACROH2A1, ARHGAP32, MMGT1, HSPG2, EFTUD2, PRDM8, MTPN, ANTKMT, GPS2, DLST, CDK11A, ELL3, NUP188, CORO1C, CCL20, APOBEC3F, EOMES, ANAPC2, E2F7, BRMS1, MCM9, NOS1AP, CCDC93, OR10H1, CHP1, DRD3, ATP6AP1, FOXJ1, SLC16A7, NNT, ADRB1, KCNH2, RUVBL1, ATF2, SOCS6, EIF1B, GABRA4, CASQ1, RABGEF1, MYO1C, CAPN10, CYP26A1, ARL8B, GSX2, PDXP, NPR2, IZUMO1R, BMPR1A, IL18R1, ITGAL, NPM1, FOXF2, FCN3, CATSPER4, GGH, ID4, NODAL, SLC9C2, FGFR3, FUT7, GSTT2B, NSUN2, C12orf57, CD36, CDT1, ANXA10, THAP7, CFD, CDC14B, TKFC, SLC6A6, NECAP2, NMT1, TIMM23B, GDF10, TUBB4B, DTWD1, EPHA5, SUFU, DIAPH1, TRPC5, TUFM, RBP4, EXOSC5, LOXL1, CLEC2A, HSP90AA1, DTX4, IDO1, ANGEL2, RGS7, CNR1, BLM, STC1, SESTD1, FMO1, SLC11A1, HSF4, WHRN, DYNC1LI1, PACSIN1, DMAP1, CFAP221, LIN28A, IL4, BLNK, ASAH2, INTU, PAX6, GPC6, CA4, PARD6A, SOCS3, PTBP1, GREM1, ISCU, STAP1, RXFP1, ATP6V1C1, KCNA3, CARD11, EHD2, DBN1, SHH, YARS2, DLG1, KIT, ITGA4, KLRC1, CYP24A1, SLC38A8, GSTM2, FKTN, UCP2, CRTC3, PARP1, CBFA2T3, LTF, CXCR1, POLL, PPP4C, FMN2, HMBOX1, GALR2, TNFRSF21, KIF5B, APOA1, PADI2, NMS, HOXA7, SPHK2, PRKN, IKZF3, AURKB, NMRK2, NLRP5, PLCG2, AXL, EPS15, FOXF1, DAB2IP, SAG, NKX6-1, HAX1, GABRA3, GCH1, IRAK4, COG7, CACNA1A, CDC26, ITM2A, OXA1L, HOXA6, ANK1, APBA1, ITPKC, SHMT1, LONP2, EIF4E3, PRORP, RNASEL, HSP90AB1, EPOP, BCL9, DONSON, CD55, UXT, ARC, SH3BP2, NPS, IRS2, HDAC7, DLGAP5, CACNB1, TNFSF18, MAPDA, CMKLR1, RABEPK, KLHL25, ALKBH5, MDFI, PPCS, XDH, ATP6V1B1, ITGB2, RREB1, ATAD1, CTNNBL1, NR1D2, SSH1, COX4I2, CENPF, DLX3, GDF6, GRB10, POLR3G, IMPACT, PCK1, ITGA9, FOXL2, CCND3, OSBPL8, METTL22, CCNY, PLD6, SPPL3, SMAD4, HSPA2, PKP3, SMAD3, ALX1, NR1H2, CNTNAP2, DPP6, STING1, TAF11L12, PRDM9, CCDC61, SOD2, CAPN3, EXOC2, POLR1G, DDX60, RAB10, NRG1, IFNL2, TRIM31, JAK2, PRPF31, MAOB, SENP6, CNTRL, NBN, DDX1, CHRNB2, DDX54, SMARCA5, MAPT, TRIM10, SNRPB2, POSTN, BGLAP, ESYT3, MAD1L1, CHRM3, CRTC2, ADAMTS8, ISL2, MCM3AP, ITGA2, PIGN, JMJD6, AKAP9, SOX9, MEGF10, AGTRAP, ISL1, IRF6, TET1, GLUD1, ARL13A, DDAH1, CRY1, NR3C1, SLC1A4, FOXN4, CES1, FFAR2, SSU72L2, TNFRSF1B, MRPL48, ALDH1A3, SLC30A2, VIP, ATP2B3, BRDT, FXN, AHSG, TRAPPC6A, GLMN, GATD1, SEMA3A, DNAJB6, DLC1, ARHGAP24, MESD, GRIN2A, DNM2, STK3, HIP1, SDC4, WNT10B, GUCA1ANB-GUCA1A, DDX21, GDPD3, USF3, LILRB4, SERF2, VBP1, ACSF2, CEP78, TNFSF4, INVS, CD302, HLA-A, BCCIP, SULT1C2, DDT, AMER1, SLC34A3, KARS1, PRKG1, SLC1A2, ARL2, PHAF1, NECAB2, KDM2B, DHRS1, ENPP4, RAD54B, MC1R, IL18BP, CNOT7, F2, SLC18A3, NFE2L2, BRF2, PARP9, GBA1, CD160, PPARD, DAB1, KCTD21, GSN, CCT8, CXCR2, PARP3, ADH4, SLIT2, CTLA4, TYROBP, PNPO, FCGR2B, CCAR2, PCM1, SHOX2, ATP5PF, CXADR, CHAF1B, DNMT3A, FOXH1, KLF4, ARMCX5-GPRASP2, CACNA1H, GJB6, CABP1, CHRDL2, IVNS1ABP, RNF212B, MAK, DOT1L, NGEF, EXOC5, NPM2, CTSH, VPS35, ANGPTL4, IRAK3, CENPX, IL6ST, CHRNA6, SERPINA12, UPP1, MSH3, PEAK3, ATF4, TIGAR, METTL16, VPS36, GZMB, CCNE1, CARTPT, OSR2, BLOC1S3, SYT1, PLEK, P2RX1, AXIN2, TRIOBP, SLC35F3, RFPL1, MT-ND4, RSAD1, SAE1, RRAGB, RNF31, IL1A, EZH2, RDH11, NSD2, DLD, TARBP1, ATP13A3, TNFRSF1A, SLC26A7, FGFBP1, TAS1R2, KHDRBS1, DSN1, TRAF2, CCL3L3, SLC33A1, HDAC2, PIK3R6, SSH3, SELENOS, F2RL1, CCT4, TMED9, EIF2S1, MIER3, ING3, NUF2, AKR1A1, JADE1, EIF3E, BUB1B, GPX2, EHD1, CFAP43, FLOT1, EEF2K, PPP1CB, FZD3, EN2, CLEC12B, TMEM39A, BBS9, SPOUT1, FGF11, CADM1, ESD, NECTIN1, IL2RG, GDF9, AMOTL1, F2R, ATP6V1G2, GIGYF2, GATA3, TBL3, MECP2, CALCA, AHR, ALDH18A1, ASXL1, BLOC1S6, RBM20, ARHGAP22, APPL1, DAB2, ALDOB, JAG1, SIRPA, MED8, CALM3, HCN3, TMEM109, CLCN3, BTN3A2, KIF17, DDR2, DEFB114, PIGR, WDR48, KMT2A, SCX, GPX8, FADD, AIF1, LAPTM4B, PAXIP1, EBNA1BP2, FBN2, MAGOH, ARIH2, MAP3K4, DYNLL2, RPS11, DNAJA3, CLCF1, TUBGCP2, ERCC2, MND1, STAT3, NPHS1, AQP1, DPPA3, MTRFR, RNF168, ATIC, GUCY2D, FGF1, CYTH2, GABRE, DDB1, INPPL1, PRKAG3, KCNA2, SLC3A1, HCLS1, RXFP3, ANG, INTS1, OPRD1, BCL2A1, ANXA2, SEC16B, GARIN1A, MRPL23, TREM2, NELFB, DPM3, ATP1A4, CYB5R3, C14orf39, LDLR, VAMP3, CCDC3, ATP12A, RAB21, RNLS, GLUD2, CACNG7, BBS4, SYN2, ADCY3, MAD2L1, LAMB2, RPL10, SGPL1, CALCR, CLEC16A, DAW1, PIBF1, PMAIP1, KRTAP6-1, OXSR1, MOV10L1, GSTP1, SPRED1, AKAP12, TLR6, FAM20C, COL1A2, SLC5A8, BMPR2, UNC13D, BOD1, JAK3, CHD8, CD44, PKP2, OC90, GALNT11, IGFBP5, ARPC1B, MTOR, CHST5, CIITA, GPR4, SNW1, ZDHHC4, HK2, UBA52, BDKRB2, MAPK14, EXOC7, MOGAT1, FXYD1, GBA2, ALG13, CSTB, PCK2, BEND3, GJA5, TBX1, IRX5, ADGRL1, AQP8, UBA7, ATP2A1, H3-3B, C1QL1, KCNE1, KIF21A, HDAC5, PDGFD, INCENP, HPRT1, GALNT13, BTN2A2, SLC10A6, DYNLT4, UBE2O, PDE4D, DPYSL3, FAAH2, CLSPN, ANKS1A, DCTN1, CCL1, OCA2, AOC3, KAT8, BNIP3L, RAB11FIP2, NCF1, PITPNB, ADAMTS17, RNF125, CCL14, RAD17, BRAF, CD4, GRIK4, XBP1, CAPRIN1, ITGB7, FLVCR1, CITED1, CDKN1A, FRZB, KDM3A, ANKZF1, BHLHA15, PNPLA2, CX3CL1, CLN8, EPHA2, BCL3, MRGBP, SEC61B, SOS1, USH1G, PHLPP1, WIZ, TPH1, HSPA8, MYOZ1, GHR, INTS8, AJUBA, SLC12A3, MLST8, KLRC4-KLRK1, ASAH1, MSH2, COL11A1, EIF4G2, AOC2, MRLN, DUSP1, ELOVL5, TAOK2, ADGRE2, CNOT6, SLC18A2, APP, SNCA, CNGA1, CRHBP, HUS1B, SPAG6, STX3, TSKU, BCL2L2, FXYD7, DGKZ, SCRIB, TAF4B, PPM1F, USP14, FTSJ1, POLR2I, OR5AL1, GSK3A, MLXIPL, OSR1, CHAT, ALS2, TIMD4, C8G, TWF2, LARP4, ALDH3B1, AP2A1, SELENON, C1QB, LGR6, CASP3, FANCD2, RBP7, SKOR2, CYSLTR1, AGPAT1, C4B, HEG1, FUT9, P2RX4, LOXL3, AMACR, SSBP1, KCNE4, GPC1, PLD2, APC, SPNS2, CYP7A1, SHOC2, EML4, CACNA1D, USP47, RPS19BP1, IL17A, NOTCH2, ATP2A2, CIB1, NT5E, PCDHB5, PODXL, TPM4, ISG15, PIGG, CILK1, RPS6KA3, GLS, ADHFE1, DEFB124, YWHAH, LAMC1, PER2, CAMK1, ADGRG4, TIA1, HM13, WNT11, AVPR1B, MAGED2, BACE2, AVP, PPIF, HRAS, ZC3H7B, MEF2C, PRF1, AQP2, GALNT3, PHB1, CDC42SE1, TEK, ARF1, LBP, MUC2, TRIM11, RNASE10, ARMC9, GALR1, ARRB1, SLC6A4, TGFB1, NPLOC4, ANO6, AKAP13, NKX3-2, MRPL41, CDC25B, SLC6A14, ANO1, CHMP6, HTRA2, P4HA2, MRPL16, HTT, PLK3, MBTPS2, AHI1, HSPA1A, EXOSC8, MGAT4B, UBE2N, IL3, CHMP1B, ARG1, MPST, TFAM, RBMY1A1, EFNA2, ATL1, ACADM, ADCY5, ACE, CER1, CDKL5, ADORA1, IQGAP3, HMGB3, ADCY8, SIRT1, CTTN, GAK, CACNG6, CYP3A5, ALOX5, OLIG3, BATF2, SLC38A10, APOC3, MR1, SCN3B, CUX2, USP7, CCNI, VMP1, AGGF1, NUP160, H2BC6, AGTR1, TLK2, CLEC12A, WNT1, IL36G, PYCARD, PHF10, KCNJ11, ATRIP, CDH23, ARMC2, DCTN2, SCN4A, PTK2B, MMP15, HNRNPU, RAB27A, APOA4, CLASP1, DCSTAMP, NOG, CALHM1, FGF19, DZIP1, ARF6, CDA, CASP7, GPIHBP1, OPN3, IL17RD, PDE8A, CST3, SERPINE1, ADTRP, PREPL, TRIM72, SDHB, CCR7, PAK2, ID3, HMGCL, PDGFA, GJC1, MPIG6B, RHOA, APOL3, POPDC1, ASPH, NUDT3, BRCA2, SLC46A2, ADGRG1, ARPC2, MMP13, POLR1E, ADCY7, LSS, ATP8B2, NRP2, EDNRA, DSE, INHBA, SCN2B, TGFB3, FZD2, DCHS1, CNTN4, MAD2L2, GATA1, NAB2, MFF, NPY5R, CORO1B, MDM2, CYTH1, RDH10, ZDHHC21, SPTAN1, DMRT2, CBX7, FSHR, POU4F3, DRD4, CLIC4, DNAJC8, TRPC4, ADAMTS5, AGR2, FN1, CREB3, ANO7, KIF1C, CDC42EP3, MYO15A, PLSCR3, SLC8A1, HIF1A, DNAJB2, PDX1, ITGB3, NOL3, PDCD5, SLC5A4, TPPP, RPL39L, UAP1, ATP6V1E1, KCNH5, MIDN, RAPGEF1, CBY1, GRIK1, MSTN, EFNA5, ENPP7, SLC16A13, KLHL22, AKR7A2, FYN, L3MBTL1, CTSZ, FGF14, TRPM2, SERPINA7, TP53, BCL2L11, KIAA0319, ARMC7, GIT2, MYLK, TGFB2, C2CD5, ITPR3, ABCD2, CDK1, HMGB1, N4BP1, TAS2R5, TOR1A, TTLL12, PSEN1, HNF1B, DOK7, MRPL15, PRNP, CCDC88C, VDR, RNF4, CFP, FST, MDP1, EZR, C2CD2L, E2F8, ALAD, INSL3, GFER, NDRG1, BMP2, GPLD1, MECR, EVI2B, ARPC5, DUOX2, SLC4A11, SGO1, CRB2, PACSIN2, GNL3L, UCHL3, TRIM27, MT1X, TNFRSF13C, BRCA1, DCLK2, SLC26A8, NDFIP2, JCAD, C5, GABARAP, MAN1B1, DUSP22, SIRT4, SLC19A1, ESR1, CD99, MED29, FMC1, PRDX2, HES1, RYR1, BICDL2, MMP14, PKDCC, PFN1, EPB42, GTF2A1, LGALS9, RAB7A, MSI2, DDIT3, PRXL2B, STARD4, HMX2, MME, SEMA6C, RAB3A, ANGPT1, ASIC3, SIGIRR, ATG16L1, SRD5A2, BNIP2, SST, CDC34, SRD5A3, FGA, HSPA4, TRIM32, PLOD3, GPR18, DUSP2, SORL1, TMEM108, HCRT, CACNG2, CCR2, FCER2, HOXB9, ASL, SOX1, EFNB2, ITGAV, IRAK1, ID2, NTSR1, CD274, POLB, CLTC, FOLR1, CD207, TMX1, CAPRIN2, DNASE2, ANPEP, APLP1, MBTD1, FBXL7, ZEB2, PAK3, CD1B, DNAL4, ADAMTS9, DDX39B, NAA11, GDPD5, EIF2B2, PLA2G2A, FXR1, CLTA, EPOR, STRADB, FBLL1, FBXO5, CLU, AVPR1A, CWH43, ATP5MG, ARL14EP, CDH26, BIN1, DTNA, SMAD6, ASCC3, PSMB3, TAF9, UQCRHL, AFG1L, ALDH2, FBP2, ASB1, PAX2, CTNNA1, ITCH, NRP1, DPYS, ARHGEF16, TMEM41B, ATP4B, INSIG1, ARHGAP27, SYT11, FGF8, JPH4, PRKCE, MAT1A, EPHB1, TMEM38B, CDH7, UBIAD1, NIPBL, MAPK8IP3, GRHL3, CYP1A2, CD38, CBL, ECM2, KAT5, SNRPD3, MCRS1, BTC, MANBA, DHFR, BIRC5, CARD14, EMP2, DNAH5, CTSF, CLVS1, STAR, BRIP1, PTCD2, HK1, AUH, CYP4F12, PIK3CA, CRYAB, ATP8B1, ARRB2, OPRK1, AUNIP, G3BP1, DCLK1, NAPEPLD, SPTA1, MMP9, GUCA1A, CGAS, PPIL3, AQR, FLCN, CCL17, PIN1, VPS37D, LEP, CLIC3, ABCG1, HRG, PDGFB, B4GALNT2, PPP3CC, IL20, PSMD10, ANKRD1, SCN2A, RAB6B, EFNA1, CLDN4, PALM, P2RX7, SMAD2, H2AC25, AURKC, TBC1D14, MVB12A, RAD21, PPP2R5A, TBX3, EPHA4, STARD3NL, MRPL58, CITED2, AGO2, CEP55, SYT10, GOLGA2, PRKAR2B, CYP1B1, WNT7A, METTL13, FGF13, CCN4, OOEP, ATAT1, H2BC14, MELTF, HJV, SERP1, SSTR5, RFX6, EN1, TAOK1, MMP1, CSNK2A2, NDUFA1, NDST4, PDPK1, CCL24, NCSTN, APOD, SENP3, HDGFL2, CDC40, CX3CR1, ATP5IF1, TREX1, XG, AKAP5, CHRNA7, CHUK, FCHSD2, FRS3, SOX4, GPNMB, CATSPER2, APLNR, MEIOC, HAO1, RAB23, NLGN2, ADORA2A, RAB11FIP1, SLC5A1, ECHS1, LAMTOR1, LARP1B, USB1, UCK1, COL9A2, PHF1, IL7R, SLC4A5, PF4, CDHR2, RUNX3, IPCEF1, SHANK1, NAGLU, BAD, APOB, HOXC11, CXCL11, CD109, ADRA2B, NTRK2, DNAAF3, CCR6, NAT10, CHMP7, GLP2R, BRD4, RPS6KA2, CHP2, LDLRAP1, GAL, EGR1, HSPB1, FRMD4A, UBB, CCL3, FITM2, TMEM119, CD86, LMAN1, BMI1, CLDN5, SIX4, CCL11, NEK7, DEF8, NAPRT, HEY2, GPT2, PAPSS2, ACOX2, CTBP2, PAX8, ARTN, AKT2, FRAT1, CPT1A, LRP6, SRC, LNPK, ATP6V1G1, MRPL45, SKP1, TSHR, ANKRD54, NFIB, TRADD, NETO2, PAFAH1B1, RHEB, SGMS1, ZNF358, ALK, NDST1, LSM1, OBSL1, UGGT1, CDKN1B, GRXCR2, FAM161A, MED15, MMRN1, TNNC2, RASAL2, SOAT2, FANCC, MED12, CAMLG, CD74, SNX16, BAG3, ST6GALNAC2, HRC, RC3H1, SLC9A1, KGD4, GAS2L1, RANGAP1, ITGB1BP1, APLF, SLC24A1, IPO5, CATSPERB, OVOL1, DYNLT3, GRHL2, MARK4, MYBBP1A, GMNC, H2BC3, FGF2, RFC2, IHH, NFKBIL1, CRYGD, CDK5RAP2, CATSPERG, CHMP1A, SPHK1, NEU3, CTNNB1, TTC21A, TTLL1, CCL5, PLAT, CYP2A13, RIPOR2, BBS1, VDAC3, REST, CDC42EP2, NEXN, GABRR2, PPARG, SUV39H1, EIF2D, HUWE1, HIP1R, CHGA, SMARCB1, PTH1R, SEMA3F, BNIP1, SPTB, CCNG1, ICAM1, CREB1, RPL26L1, TRPV4, ECE1, FGF4, PRDM4, LPAR3, UTY, MTDH, C4BPA, GTF2B, SLA2, ARHGAP18, TF, CAV1, MITF, KCNG1, CXCL2, ASB18, NOL6, AKAP8, HDAC6, CCL7, CDK5R1, KLK7, NDUFB10, EIF2AK3, CLCNKA, MYL12A, GNG4, CLC, SLC15A2, DTX1, PALB2, LRP3, USP17L2, AP3B1, FER1L5, ATP6V1F, PEX13, BMPR1B, SLC29A3, AKT1, DDX6, RAB3GAP1, HLA-E, EIF3CL, SEMA6D, PPP3CB, BANF1, GDNF, CDK16, CRACD, CR1, AGER, PDE3A, SPRY1, BMP4, IFNG, RAB13, ADAMTS7, AMIGO3, OSBPL10, GPR155, VPS4A, SLC27A4, BCL11B, CACNB2, STX1B, UGT1A8, ASTN2, DKK4, OR10Z1, FGF10, ANKRD13B, JUP, ARHGEF18, RPS6KA1
